Paper: PMC4222374
Source: Rummagene, which extracts columns of genes from supplementary tables. Genes are given as human symbols even where the study used another organism, and not in the table's order.

Column: 12863_2014_113_MOESM1_ESM.docx-0-Gene
Genes (13): ERBB4, RPS12, SASH1, AFF3, AUH, LIMK2, ST3GAL2, ELMO1, SF3B3, FRMD3, IL34, CARS1, SFI1

Column: 12863_2014_113_MOESM1_ESM.docx-1-Gene
Genes (7): SOD2, VDR, SLC2A1, ELMO1, ACE, NOS3, ACACB
